Gene lists read by software from the paper's tables and supplementary files (Rummagene). Names were converted to human gene symbols, whatever the organism studied; row order is not kept.

Genes (301): A1BG, ABHD14B, ACTA1, ACTN4, ADAM9, ADAMTSL2, AGA, AK1, AKR1B1, AKR1C1, ALAD, ALDOC, ANGPTL4, ANK1, ANTXR1, ANXA2, AP2B1, APLP2, APOA4, APOB, APOF, ARHGDIA, ASGR2, ATIC, ATOX1, B4GALT1, BASP1, BLVRB, BPGM, C1GALT1, C1QB, C1QTNF3, C1QTNF4, CA1, CADM3, CALD1, CALY, CAST, CAT, CCDC80, CD320, CD84, CDH20, CDH4, CDSN, CDV3, CFD, CHADL, CHID1, CHPF, CHRD, CHST11, CHST3, CKB, CNMD, CNTFR, CNTN3, CNTNAP2, CNTNAP3, COL15A1, COL4A1, COL5A1, COL5A2, COL9A1, COL9A2, COLEC10, CPM, CPN2, CPXM2, CREG1, CRIM1, CRYAA, CRYAB, CRYBA1, CRYBA4, CRYBB1, CRYBB2, CRYBB3, CRYGC, CRYGD, CRYGS, CSPG4, CSRP1, CTHRC1, CTSV, CUTA, DBH, DDAH1, DLK2, DNAH10, EEF2, EFCAB14, EGFLAM, EGFR, EIF5A, ELN, ENO1, EXT1, EXT2, EXTL2, EZR, F11R, FAM20A, FAM20C, FAS, FGFR4, FKBP1A, FLNC, FLRT3, FN1, FTH1, FTL, FUT3, FXYD6, GALC, GDF11, GDI1, GFRA1, GGH, GKN1, GLIPR2, GLRX, GOLIM4, GPR180, GPX3, GRB2, GSN, GSS, GSTM2, HAVCR2, HBA2, HBB, HBD, HGF, HLA-DRA, HPRT1, HS6ST1, HSP90AA1, IGF1, IGFBP1, IGLON5, IL1R1, IMPG2, ITGB1, ITIH4, JAG1, JCHAIN, KNG1, KRT6B, L1CAM, LAMA2, LAMP2, LCAT, LEAP2, LEFTY2, LEP, LGALS3, LGALS3BP, LMAN1, LOX, LRP8, LRTM1, LSP1, LTF, LY6D, LYPD3, MAN2A1, MANSC1, MARCKS, MB, MBL2, MDH2, ME1, MEGF6, MEGF9, MELTF, MESD, MGAT1, MMP14, MMP2, MMRN1, MTPN, MXRA5, MYDGF, MYH2, MYH9, MYOC, NAGA, NDNF, NECTIN4, NGFR, NPC1, NPC2, NRN1L, NTRK2, NUCB2, OMG, OSMR, PCBD1, PCSK1, PCSK9, PDGFRL, PDIA6, PGD, PGK1, PGM1, PILRA, PLD4, PLXDC1, PNP, POSTN, PPIA, PPT1, PRDX2, PRDX6, PROC, PROZ, PRPS1, PSAT1, PSCA, PSMA1, PSMA3, PSMA7, PSMB6, PTGDS, PTPRD, PTPRU, PVALB, PZP, RAN, RCN1, RNASE6, RNH1, RTBDN, RTN4RL2, S100A4, SAA1, SAG, SBSN, SBSPON, SCG5, SCRG1, SDC4, SELENBP1, SELENOF, SELP, SEMA3E, SEMA4A, SEMA5A, SEMA7A, SERPINB6, SERPINE1, SERPINE2, SEZ6, SEZ6L2, SFRP1, SFTPD, SHBG, SLIT2, SLITRK2, SMOC1, SMPD1, SMR3A, SOD3, SORT1, SPINK1, SPINK4, SPINT2, SPOCK1, SPOCK2, SPP1, SPRING1, SSC5D, ST6GALNAC5, ST8SIA1, STC1, SUSD5, TAGLN, TBCA, TF, TFPI2, TGFB2, TGOLN2, THBS2, THBS3, THSD7A, TKT, TMEM132C, TNFRSF1A, TNFRSF21, TNFSF13B, TPM3, TXNDC15, TYMP, UBE2V1, UCHL1, UNC5C, VLDLR, VSTM2B, VWF, XYLT1
Column: mmc3.xlsx-3-1-Unnamed_2

Genes (326): ABHD14B, ACE, ACTA1, ADAM22, ADAMTS1, ADAMTSL2, ADAMTSL4, ADGRG1, ADH5, AEBP1, AHCY, AHNAK, AK1, AKR1C1, ALAD, AMBP, ANGPTL4, ANK1, ANPEP, ANXA2, APCS, APOB, APOC3, ARG1, ARHGDIA, ARSB, ARSG, ART3, ASGR2, ATIC, ATOX1, ATP6AP2, B2M, B4GALT1, BLMH, BLVRB, BMP2, BPGM, C1QA, CA1, CA2, CA3, CALD1, CALY, CARTPT, CASP14, CAT, CBLN2, CCDC80, CCN5, CD44, CD99L2, CDH20, CDH4, CDSN, CDV3, CELSR2, CFH, CFL1, CFL2, CHAD, CHADL, CHGB, CHI3L1, CHID1, CHST11, CKB, CLIC1, CLSTN2, CNMD, CNTFR, CNTN3, CNTNAP4, COL11A1, COL3A1, COL4A1, COL9A1, COL9A2, CPM, CPXM2, CRIM1, CRP, CRYBA1, CRYBB1, CRYGC, CRYGD, CST1, CST6, CSTA, CSTB, CTSV, DLK2, DNAH10, DNAJC3, DPP3, DPP7, DPYSL2, DSP, EGFR, EIF5A, ELN, ENO1, EPB41L2, EPHA4, ESD, EXT1, EZR, F11R, F13B, FABP3, FABP4, FAH, FAM20A, FAM20C, FAS, FBLN2, FCGR2A, FGFR4, FLNC, FLRT3, FN1, FSTL3, FUCA1, FUT3, GALC, GALM, GALNS, GANAB, GBA1, GDI1, GFRA1, GKN1, GLO1, GLUL, GNS, GPHA2, GPHB5, GSN, GSTM2, GUCA2A, HBA2, HBB, HBD, HGF, HINT1, HP, HSP90AA1, HSP90B1, HSPA4, HSPA8, ICAM2, IGFBP1, IGFBP7, IGLON5, IMPG2, INAFM2, ITGB1, JCHAIN, KLK11, KNG1, KPRP, KRT6B, LACRT, LAMA2, LAMA5, LAMP1, LBP, LCN1, LEFTY2, LEP, LGALS3, LMAN1, LOX, LRP8, LRTM1, LSP1, LTBP4, MAN2A2, MB, MDGA1, MDH1, MDH2, MEGF6, MEP1A, MGAT1, MMP3, MMRN1, MOXD1, MRC1, MRC2, MXRA7, MYDGF, MYH9, MYRF, NAGA, NAXE, NECTIN4, NELL2, NME1, NME3, NPC1, NPEPPS, NPVF, NRN1L, NRP2, NUCB2, OSCAR, PCBD1, PCDH1, PCDH7, PCSK1, PDIA4, PDIA6, PEBP1, PGD, PGLYRP1, PGM1, PILRA, PIP, PKM, PLA2G15, PLA2G1B, PLA2R1, PLD4, PLTP, PMEL, PNP, PODN, POSTN, PPIA, PRDX1, PRDX2, PRDX3, PRDX6, PRG2, PROCR, PRPS1, PRSS35, PSAT1, PSCA, PSMA1, PSMA3, PSMA7, PSMB6, PTPRU, PTX3, PZP, QPCT, RAN, RBP4, REG1A, REG3A, RNASE2, RNH1, ROBO1, ROBO4, RS1, S100A7, S100A9, SAA2-SAA4, SAG, SCG5, SCRN1, SCUBE3, SDC4, SDF4, SELENBP1, SELENOF, SELP, SEMA3E, SEMA6A, SEMA6D, SERPINB12, SERPINE1, SERPINE2, SFTPD, SGCE, SH3BGRL, SLIT2, SLURP1, SMPD1, SMR3A, SOD1, SPARCL1, SPINK1, SPINK4, SPINK5, SPINT2, SPOCK2, SPOCK3, SPRING1, ST6GALNAC5, STC1, SULF2, SUSD5, TAGLN, TF, TFPI2, TGM3, TGOLN2, THBS3, THSD7A, TIMP2, TIMP3, TKT, TMEM132C, TNFRSF12A, TNFRSF1A, TPI1, TPM3, TUBB4B, TWSG1, UBC, UBE2V1, UCHL1, UCHL3, VIT, VSIG4, VSTM2A, VSTM2B, VWF, WFIKKN2, YWHAB, YWHAH, YWHAQ, ZG16
Column: mmc3.xlsx-3-2-Unnamed_2

Genes (25): AMBP, APOB, ARHGDIB, CA1, CA2, CORO1A, CRYBA1, CRYBB2, CRYGC, CRYGD, CRYGS, CST3, CST6, DSG1, ENO1, HBA1, HBB, HBD, PLTP, PTGDS, RBP4, S100A7, SPINK5, TF, VWF
Column: mmc4.xlsx-Supplementary_Table_4-3-Supplementary_Table_4-3_Transition_list_satisfying_CV_20; mmc5.xlsx-5-2-Supplementary_Table_5-2_Final_DEPs_relevant_to_clinical_information

Genes (19): AMBP, APOB, CA1, CA2, CORO1A, CRYBA1, CRYBB2, CRYGC, CRYGS, CST3, DSG1, ENO1, PLTP, PTGDS, RBP4, S100A7, SPINK5, TF, VWF
Column: mmc5.xlsx-5-1-Unnamed_1

Genes (20): AMBP, APOB, ARHGDIB, CA1, CA2, CORO1A, CRYBB2, CRYGS, CST3, CST6, DSG1, ENO1, HBA1, HBB, MMP12, PLTP, PTGDS, RBP4, SPINK5, VWF
Column: mmc5.xlsx-5-3-Supplementary_Table_5-3_Clinical_information_dependent_proteins

Genes (26): ADAMTS1, ANGPTL4, APOB, BLVRB, CA1, CRYBA1, CRYBA4, CRYBB1, CRYBB2, CRYGC, CRYGD, CRYGS, CST6, ENO1, FAM20A, GKN1, GUCA2A, HBD, MTPN, PLTP, PNP, SERPINE1, SPINK5, STC1, TAGLN, TF
Column: mmc6.xlsx-sheet1-Unnamed_2

Paper: PMC12131854
